Source: Rummagene, which extracts columns of genes from supplementary tables. Genes are given as human symbols even where the study used another organism, and not in the table's order.

Genes (32): NDUFB10, NDUFS3, NDUFA11, NDUFA10, NDUFB8, NDUFA5, NDUFS2, NDUFS6, NDUFB7, NDUFAB1, NDUFV3, NDUFA2, NDUFB2, NDUFC1, NDUFB3, NDUFS7, COXFA4, NDUFV1, NDUFS1, NDUFC2, NDUFA6, NDUFB4, NDUFA8, NDUFS5, NDUFA3, NDUFS8, NDUFS4, NDUFA1, NDUFB9, NDUFB5, NDUFB6, NDUFV2
Column: mmc1.pdf-1-Complex_I

Genes (7): UQCRC2, UQCRFS1, UQCRQ, CYC1, UQCR11, UQCRH, UQCRC1
Column: mmc1.pdf-1-Complex

Genes (12): COX7A2, COX6A2, COX7A2L, COX6B1, COX4I1, COX5A, COX8A, COX7B, ST6GALNAC4, COX5B, COX6A1, COX6C
Column: mmc1.pdf-1-Complex_1

Genes (11): ATP5F1A, ATP5PB, ATP5MF, ATP5F1C, ATP5MG, PPA1, ATP5F1B, ATP5PO, ATP5PD, ATP5PF, ATP5ME
Column: mmc1.pdf-1-Complex_2

Paper: PMC12001108
